Paper: PMC8361020
Source: Rummagene, which extracts columns of genes from supplementary tables. Genes are given as human symbols even where the study used another organism, and not in the table's order.

Column: 42003_2021_Article_2486.nxml--Underrepresented_codons_in_aspFIX
Caption: them codon-wise, substitutes codons where possible according to our findings on codon usage (Table **2**)  Underrepresented codons were changed into the overrepresented ones based on the codon usage tables49,50 to optimize FIX sequence using aspFIX as a templateTGTGAATTTCATAAAAATCAATAT
Genes (5): TAT, GAA, TSHZ1, CAT, SERPINA1
